Paper: PMC12695798
Source: Rummagene, which extracts columns of genes from supplementary tables. Genes are given as human symbols even where the study used another organism, and not in the table's order.

Column: Table1.xlsx-761DEGs-Unnamed_0; Table1.xlsx-761DEGs-gene
Genes (715): GM2A, MYH10, LSM7, VSIG4, TSPAN6, GCLM, EDNRA, DPYSL2, MAP4, MYOC, COL1A2, EIF5B, ZNF423, C1QTNF1, ZBTB16, TPCN1, KCNIP2, ADGRA2, TMED5, AMT, COLEC11, PTGIS, CCL5, MT1HL1, SVIL, SPARC, JPT1, EXT1, TGFB2, JMJD6, ITIH5, COMP, PDE4D, PTPRE, ITFG1, LTBP3, BAG2, NAB1, LAMB2, AEBP1, ARHGAP1, THBS2, CTSO, FAM13A, TPRKB, ABL1, EIF2AK3, HSPD1, TUBB3, LHFPL6, MCFD2, S100A9, SH3BGRL3, HMGN2, PDE1A, SAP30, HMGB2, STK38L, IRS2, LOXL1, PDGFD, ANOS1, ZNF593, ADH5, LDB2, HLA-DPA1, TKT, HYAL2, POSTN, FPR1, DNAJB1, ECM2, GATA6, CALD1, ARMCX6, PSMB10, ETFB, FRZB, CCDC28A, IARS1, KCNJ4, NFIL3, NPTX2, PDGFC, FBLN1, FKBP5, CSDC2, RPS7, WFS1, KCNN3, TNFRSF11B, PLA2G4C, THYN1, IFIT1, WTAP, NPR3, UBXN4, R3HDM2, MDFIC, LAPTM5, CYP2J2, NDN, AQR, HIPK3, TGM2, ATP8A1, PPP1R3A, FEM1B, PAFAH1B1, MT1X, PGD, HEPH, ATP13A3, MAGED1, STAT3, RCAN1, ADH1B, NRAP, HNRNPAB, MAP3K6, ARMCX2, NOP16, AHCY, COLGALT2, NDRG4, TSPAN9, ENPP4, CDKN1B, MKNK2, LAPTM4B, EVL, DCUN1D2, SS18L2, IFI44, MET, STK17A, ELOC, MYO16, PDAP1, SLC39A14, LARP6, CIRBP, MAFF, LIMCH1, APLNR, SORBS2, CSF1R, UBA3, EIF4G1, PLXDC1, PLIN2, SPG11, HERC1, OLFML1, CXCL12, GRAMD2B, SIK1, SRSF1, OLFML3, ALOX5AP, NEDD9, UAP1, RAB15, SH3BGR, EIF1AX, KPNA4, TMEM70, EIF4E, KLHL41, MN1, ADGRF5, KCNK1, SLC2A10, BAG3, CLDND1, DGLUCY, MRPS12, CEBPD, EPHX2, TFPI2, TIMP1, FOSL1, POR, MID1, CD163, CNN1, SEMA5A, RAN, LOXL2, CYP4B1, AMD1, COL5A2, ISOC1, PNP, ASPN, FADS3, GOLGA8N, CDC50A, GTF2IRD1, KCNJ2, IPO5, CCN1, MXRA8, MYOT, ACSL1, QSOX1, CHD1, SLC38A1, USP12, TES, IRAK1, MARCKS, CCL2, HSPA5, TUBB4B, ELOVL5, NPPA, OGDH, SNRPD1, DNAJA1, PSMD11, C5AR1, HLTF, TMEM135, SYNCRIP, TAPBP, HK2, IPO7, YARS1, SLC38A2, MSRB2, RCBTB2, ISCU, COL21A1, LSP1, ITGBL1, RIN2, MYO10, GLRX2, SLCO4A1, FZD7, MYH6, TPST2, PAMR1, GALNT11, SERPINB1, MBP, PEX7, EIF4EBP1, DCHS1, CCT2, PPP1R3C, UGCG, ADAMTS1, CTSK, ELK3, SLC7A1, TUBB6, BZW1, OLFML2A, PDLIM5, NEBL, CXCL14, MRTO4, PLEKHA5, LYVE1, DHCR24, ANK1, HLA-DMB, LMCD1, MT1F, GAREM1, AKR1C1, DDX17, PDZRN3, ORMDL2, TNS3, NIBAN1, LTBP1, MOXD1, DUSP5, COL15A1, PLA2G2A, CRY2, CAND2, ALDH1A1, FUCA1, BLM, AKR7A2, IFITM3, PPDPF, PRELP, CCND2, APOA1, PSMA3, HAMP, C3orf52, LRRC17, CXCL8, C11orf71, RASL11B, ADAMTSL3, RNF115, HLA-DPB1, HCLS1, SH3GLB1, PLP2, CDK2AP2, PLSCR4, ALG13, DENND1B, MFAP4, KLF9, REV1, PCDH7, SERPINA3, SERPINE1, MYOM2, OSMR, BCL6, HEG1, LRRC49, ISLR, F3, ABCA8, FBN1, CCT6A, UBE2D3, HSDL2, LPIN1, DDHD2, PCCB, CHORDC1, RPLP0, MYC, FKBP9, NBEA, AQP1, DERL1, PSIP1, DTNA, TNFRSF12A, TJP1, LUM, BGN, TRMT5, DRC9, AASS, NT5DC2, CDC37L1, HYOU1, CLIC5, MMP2, UCHL3, CCL11, NAP1L3, MT1M, FLNC, SEC61A1, S100A8, SYNPO2L, SVEP1, PLEKHO1, FCN3, PLSCR1, UBFD1, C6, TYRP1, RAMP1, CFH, EMP3, PRDX1, NFASC, FGF12, CILP, EIF2S2, RAB40B, COL1A1, SORT1, ZSCAN18, TUBG1, POLE3, PLS3, GBE1, CDV3, RHOC, TMEM43, SSR3, CEBPB, MID1IP1, VPS45, HLA-DRA, NDFIP1, TUBA1A, RABGAP1L, AP3M2, HEY1, RRAD, SFRP1, CNIH4, NRN1, SRGN, RAB9A, ARMCX1, CDKN1A, METTL22, SAT1, GYG1, DDX3X, IFI44L, COL5A1, SRPX, DDX21, LTBP2, COLEC12, SELENOT, MBNL1, RNF14, VCL, RBP4, HMGCL, PRKACB, OMD, FASN, CD74, BDH2, IL1R1, MOAP1, DDX3Y, CX3CR1, MARK3, GAS1, FMOD, CYP46A1, RGN, SELENOP, BCL2L1, ABHD5, C11orf21, ATP5IF1, HSP90AA1, EIF5, STAT4, CLGN, SLC19A2, EEF1E1, UBE2S, SFRP4, ID1, ELL2, OGDHL, NDUFS1, SH3BGRL, MAGED2, VDAC3, PPP1R12B, HOPX, CCNG1, MYOM1, HBB, SGCG, DSG2, BRD4, ATF4, RNASE1, NFE2L1, ANKRD2, ERLIN2, TDG, HMOX2, ARMC8, ADA2, SDF2L1, AKR1C3, GSN, SPTAN1, GJA1, CD55, SERPINI1, BEX1, PALLD, NRP1, XPOT, COA4, FHOD3, ALDH5A1, SOX18, STAT1, DGKD, TMEM14A, AKAP1, TM7SF2, ZFP36, EFEMP1, YBX3, HTRA1, KLHL7, NCOA2, COL16A1, LEPROTL1, ETNPPL, SLC1A3, ACOX2, SLC25A11, SGK1, FERMT2, STX7, CUL1, CORO1C, UGP2, SLC27A6, ARMH3, FXYD1, KIT, ADD3, SLC30A1, PLBD1, MEOX1, CPE, PCOLCE, PRDX6, SGCE, TOB2, CFAP20, CRYM, HMGN3, PARD3, PCOLCE2, ABHD2, KLF6, MXRA5, EZR, NME1, GTPBP4, CORIN, APOD, TNFSF10, TRIM22, TCF4, ASNS, THBS4, TGFBI, DSC1, NREP, EIF3J, SLC22A5, FYCO1, GPRASP1, BEX3, NOTCH3, EDNRB, IGF2, CCND1, ACTA1, SUCLA2, PAIP2B, HSPA2, SERPINE2, EGLN1, NCAM1, GPX3, RETREG1, PLCB4, GATM, MAP2K1, AP1S2, SCD, PTP4A2, HLA-DMA, GLUL, IGFBP5, BICC1, ATP11A, MX1, IFNGR1, FXYD6, CLIC1, OGA, HRC, GLOD4, CDC42EP4, PSME4, ANP32E, GOLT1B, HSPH1, RNF13, PDE1C, DPYSL3, DPT, SOD3, MAP1LC3B, PENK, CRISPLD2, MT1H, ITGA5, STIP1, TUBA4A, TRIL, PDGFRL, COL6A1, RGS4, TMEM38B, GUCY1A1, PFKM, PCNT, RGS5, AKAP11, MASP1, GADD45B, FAP, IFRD1, KPNA2, KLF10, TCF7L2, LDLR, SNRPG, JAM2, CDH19, NAMPT, SULF1, PDLIM3, SPATA20, FBLN2, ANKMY2, DAZAP1, SNCA, MT2A, H2AZ1, PSMD8, RRS1, PCMTD2, H2AC6, TRAK2, SCARB2, ASAP2, PDPN, SNRPB, COBL, TNC, MTHFD2, C1orf54, THBS1, NID1, IL1R2, OGN, NRIP1, DDX39A, HSPB1, PPP2CB, P2RX5, PDK4, ENPP2, COL3A1, TPPP3, GHR, AKIRIN1, SCRN1, SYPL1, IFITM2, MYH9, CEBPG, MYOF, RPS4Y1, AGRN, IMP4, MYH11, KDM5D, LDB3, USP9Y, UFSP2, EHD3, PGAP4, NOS3, EGR1, ATP6V0E2, EHBP1L1, LTBP4, HERC6, SPOCK1, HSPE1, VPS13D, ABCE1, HNRNPR, CFLAR, ATP1B3, FGF1, KLHDC2, ATF3, BNIP3, CIAO2B, GLT8D2, TXNRD1, FBXO9, DUSP1, EIF1AY, CBLB, CD59, TSPYL2, PROM1, BTN3A2, TGFBR3, PLXNA2, ATP1A1, ANK2, CETN3, LRRC59, HSPA6, NPC1, FZD1, RARRES1, EFEMP2, PTN, TGIF1, TIMP4, S100A1

Column: Table1.xlsx-54_module_genes-genes
Genes (52): MS4A6A, NCF2, FKBP11, GMFG, LIPA, C5AR1, CD14, DOCK2, HCK, DSE, COTL1, CAP1, MCUB, ITGAM, ITGB2, PYCARD, S100A11, RNASET2, ANXA2, C3AR1, PLXNC1, RNASE6, ARPC5, BASP1, RASSF2, EVI2A, RAP2B, ARPC1B, FCGR2A, CCR1, NMI, MAFB, HCLS1, TYROBP, CKLF, VAMP8, PTPRC, CTSC, RGS10, LY96, DRAM1, CTSS, FCER1G, CD53, NECAP2, ARHGDIB, TIMP1, VSIG4, CSTA, IQGAP1, LAPTM5, NCF4
